Paper: PMC12152373
Gene lists read by software from the paper's tables and supplementary files (Rummagene). Names were converted to human gene symbols, whatever the organism studied; row order is not kept.

Column: ALZ-21-e70318.nxml-TABLE_2-Unnamed_2
Genes (29): ADGRA1, ALCAM, ARHGEF17, AXL, CARD11, CCDC28A, CLXN, DLGAP4, FAM174C, FBXO44, FHL2, GLRX3, GPR63, KCNQ1, LRRC42, LYST, MAN1A2, NTF3, OTOF, PEG10, PHC2, PLA2G4F, PTPRN2, RWDD4, S100A14, SLC45A4, SMG8, SZRD1, ZNF12

Column: ALZ-21-e70318.nxml-TABLE_3-Unnamed_2
Genes (29): ABCA3, ACOXL, ADGRA1, ALCAM, ASRGL1, BAZ1A, BRINP2, CARD11, CCDC28A, DNPH1, EIF4G3, GLI1, GLRX3, HOMER1, JUP, KCNIP4, LMNA, LYST, MAN1A2, OR4S2, PHF1, PLA2G4F, PSMD13, PTHLH, RGS12, RUNX3, SZRD1, TCF3, ZNF12
